Paper: PMC5915402
Gene lists read by software from the paper's tables and supplementary files (Rummagene). Names were converted to human gene symbols, whatever the organism studied; row order is not kept.

Column: 41598_2018_Article_24810.nxml--Location_codes; 41598_2018_Article_24810.nxml--Location; 41598_2018_Article_24810.nxml--Locations
Caption: at the five (5) different locations within Agbara industrial district are shown in Tables 2–**4**  Heavy metals concentration in plant samplesSP1SP2SP3SP4SP5WHO limits of Heavy Metals in Plants
Genes (5): SP5, SP1, SP4, SP2, SP3
